Paper: PMC7356243
Source: Rummagene, which extracts columns of genes from supplementary tables. Genes are given as human symbols even where the study used another organism, and not in the table's order.

Column: jcm-09-01870.nxml--Biomarker_Strategy
Caption: promising trial results, including EGFR, ALK, ROS1, MET, RET, NTRK, BRAF, KRAS, and immunotherapies (**Table 1**)  Actionable targets in lung cancer and available therapeuticsEGFRALKROS1METRETNTRKBRAFPD-L1 expression
Genes (6): ALK, BRAF, MET, EGFR, RET, ROS1
